Paper: PMC11369275
Source: Rummagene, which extracts columns of genes from supplementary tables. Genes are given as human symbols even where the study used another organism, and not in the table's order.

Column: 42003_2024_Article_6795.nxml-Table_4-Gene_symbol
Genes (6): ERBB3, HLA-B, RAB5B, RBM6, RERG, SDK1
